Source: Rummagene, which extracts columns of genes from supplementary tables. Genes are given as human symbols even where the study used another organism, and not in the table's order.

Genes (35): DGKI KCTD13 ANKS1B TRANK1 CHRNB4 ASPHD1 ELAVL4 DOC2A ZC3H7B GABBR2 PPP1R16B DRD2 MAP1A PCLO ELAPOR2 SORCS3 ZNF804A NCAN INA GRIN2A SNAP91 TLCD3B GRM3 NRGN IGSF9B SEPTIN3 DUSP26 CHRM4 CHRM3 AKT3 PITPNM2 RIMS1 KIF21B MAPK3 LHFPL3
Column: NIHMS1522525-supplement-Supplementary_Tables_1-21.xlsx-TableS11-Unnamed_3
Caption: for schizophrenia, bipolar disorder, major depressive disorder (MDD), post-traumatic stress disorder (PTSD), and anxiety (**Table S1**)

Genes (34): NCAN INA KCTD13 GRM3 ELAPOR2 PCLO MAPK3 ASPHD1 LHFPL3 MAP1A DGKI CHRNB4 SORCS3 ANKS1B CHRM3 IGSF9B KIF21B TRANK1 AKT3 RIMS1 GRIN2A PITPNM2 DOC2A ZC3H7B GABBR2 DRD2 CHRM4 DUSP26 NRGN ELAVL4 PPP1R16B SNAP91 TLCD3B ZNF804A
Column: NIHMS1522525-supplement-Supplementary_Tables_1-21.xlsx-TableS11-Unnamed_4
Caption: for schizophrenia, bipolar disorder, major depressive disorder (MDD), post-traumatic stress disorder (PTSD), and anxiety (**Table S1**)

Genes (18): XKR6 GRM3 NR4A2 PAFAH1B1 PCLO ARPP21 ZNF804A PAX6 SIPA1L1 RBFOX1 CELF4 DRD2 DNM3 FBXL19 STX1B CSTPP1 FBXL17 RABGAP1L
Column: NIHMS1522525-supplement-Supplementary_Tables_1-21.xlsx-TableS14-Unnamed_3; NIHMS1522525-supplement-Supplementary_Tables_1-21.xlsx-TableS14-Unnamed_4
Caption: for schizophrenia, bipolar disorder, major depressive disorder (MDD), post-traumatic stress disorder (PTSD), and anxiety (**Table S1**)

Genes (22): DSCAM REEP5 APC SYT14 WSCD2 CACNA1C TAC1 PCDH17 SORCS3 LONRF2 CXXC4 ANKS1B CADM2 LMO3 C1QTNF4 GRIA1 SPATA2L DLG4 NISCH SPIRE2 SEMA3G NRXN1
Column: NIHMS1522525-supplement-Supplementary_Tables_1-21.xlsx-TableS17-Unnamed_3; NIHMS1522525-supplement-Supplementary_Tables_1-21.xlsx-TableS17-Unnamed_4
Caption: for schizophrenia, bipolar disorder, major depressive disorder (MDD), post-traumatic stress disorder (PTSD), and anxiety (**Table S1**)

Paper: PMC6520146
